Paper: PMC11621790
Gene lists read by software from the paper's tables and supplementary files (Rummagene). Names were converted to human gene symbols, whatever the organism studied; row order is not kept.

Column: 41419_2024_7275_MOESM2_ESM.xls-Table_S1-Unnamed_1
Genes (30): ACOX2, CXCL1, CXCL10, CYP24A1, FOSL1, GAPDH, IFI16, IFIT3, IFNB1, IL18, IL1A, IL6, IRF3, KDM1A, MGAT3, MYC, NFKB1, NR4A1, RAD51, SEMA6B, SLC26A2, SPP1, STK11, TBK1, TLR9, TNC, TNF, TRAF3, WNT7A, ZBTB10
